Paper: PMC8978872
Source: Rummagene, which extracts columns of genes from supplementary tables. Genes are given as human symbols even where the study used another organism, and not in the table's order.

Column: v1.xml-TABLE_2-Unnamed_0; v1.xml-TABLE_3-Unnamed_0
Genes (8): TRIM15 TPSG1 FRMD3 RBBP8NL GSTZ1 CLEC7A SP110 SIDT2
